Paper: PMC3531488
Source: Rummagene, which extracts columns of genes from supplementary tables. Genes are given as human symbols even where the study used another organism, and not in the table's order.

Column: pone.0052466.s009.doc-0-Gene
Caption: to regulate these proteins were selected for our study, following Mirabello et al. [18] (**Table S1**)  (DOC)  Click here for additional data file
Genes (38): PIK3C3, TERF2IP, RAD51D, RTEL1, MCM4, NHP2, TEP1, TERF1, MRE11, PARP2, PARP1, MEN1, RAD51C, POT1, TNKS2, GAR1, ACD, TERF2, ATM, RECQL, TERT, RECQL5, TNKS, RAD51AP1, XRCC6, TINF2, PRKDC, NOP10, MYC, DDX11, WRN, RAD54L, BLM, RAD50, PINX1, RECQL4, DDX1, NBN
